Source: Rummagene, which extracts columns of genes from supplementary tables. Genes are given as human symbols even where the study used another organism, and not in the table's order.

Genes (202): AACS, ABCA4, ACKR3, ACOT9, ACSL4, ADI1, ANGEL1, APPL2, ARAF, ARHGAP40, ASS1, ATG4C, ATG9B, ATP2C2, ATP6AP1, ATP8B1, ATXN7L1, BCAP31, BCAR3, BSPRY, BTN1A1, C3, CAVIN2, CD99L2, CDC42BPA, CFAP69, CLDN4, CPEB2, CRACR2A, CREB3L3, CSTF2, CUL4B, CXCL6, CYP2S1, CYP51A1, DDIT4, DENND2D, DGCR6, DGKD, DIAPH2, DUOXA2, DUSP9, EEPD1, EFHD2, EMD, ENDOD1, ENKUR, ETS2, FAM110C, FAM135A, FAM167A, FAM199X, FAM3B, FAM50A, FAT2, FCHO1, FGFBP1, FHAD1, FHDC1, FHL2, FMR1, FOS, FRMD4B, FUNDC1, G6PD, GABBR2, GALNT1, GALNT3, GCH1, GCNT1, GCNT3, GFOD1, GGTA1, GLA, GPT2, GRK5, HAUS7, HSD17B10, HTATSF1, IDH3G, IL18R1, IL1A, INO80C, IRAK1, ISG20, IVD, JADE3, KIAA0040, KLRC1, LAGE3, LAMC2, LDLRAP1, LOXL4, LPIN1, MAGED1, MAGED2, MAL, MALT1, MAPK13, MBTPS2, MECP2, MID2, MORC4, MORF4L2, MPZL3, MTMR1, MUC2, MX1, MYO1B, NABP1, NGF, NHSL3, NOS2, NOTCH4, NRG1, NSDHL, NT5E, OGT, PADI2, PARD6B, PDGFRA, PDZD11, PEBP1, PGK1, PGLYRP1, PHLDB2, PIN4, PIR, PJA1, PLP2, PLS3, PORCN, PPARD, PPP1R13L, PPP2R3A, PRDX4, PRPS1, PSCA, PTGS1, RAB11FIP4, RAP2B, RASSF5, RBM41, RGS3, RHOF, RLIM, RP2, RPIA, RPL10, S100A11, S100A7A, SACK1F, SELP, SEPTIN8, SERPINB5, SHROOM2, SLAMF9, SLC16A9, SLC39A4, SLC4A11, SLC6A8, SLC6A9, SLC9A4, SLC9A6, SMC1A, SMS, SMURF1, SORD, SOWAHB, SPIRE2, SPMIP3, SPNS2, SSR4, STAG2, STEAP2, STYK1, TAB3, TBC1D8B, TBL1X, TBL1Y, TDRD7, TENT5B, THBD, THNSL1, TMEM163, TMEM164, TMEM238L, TMEM40, TMPRSS11E, TRMT2B, TRPM1, TSC22D3, UBL4A, UNC13D, USP7, VAMP4, VBP1, VMA21, WNT7A, XIAP, ZBTB32, ZC3H12A
Column: NIHMS2132771-supplement-5.xlsx-Met-High_Human-ENSEMBL; NIHMS2132771-supplement-5.xlsx-Met-High_Human-SYMBOL

Genes (173): ADGRF5, AGTPBP1, AMPH, ANKS1B, ANO6, AOPEP, ARHGAP44, ARID5B, ATG16L2, ATOH8, AXIN2, B3GALNT1, BMPER, BRSK1, C1orf21, C2CD3, CACNA2D1, CACNB3, CALD1, CCDC3, CCN3, CD34, CDH9, CDHR1, CDHR5, CHRM3, CKB, CLDN34, CMTM8, CPED1, CPM, CPT1C, CTHRC1, CTTNBP2, DENND11, DKK2, DKK3, DNAJB4, DNAJC10, DPYSL3, EBPL, ECE1, EMB, ENPP2, ENTREP1, ETV6, EXTL3, FABP3, FAM222B, FARP1, FAT1, FMO2, FOXP1, FSTL1, GBP4, GLI3, GPR15LG, GSTCD, GTF2H2, GUCY1A2, GUCY2C, GULP1, GXYLT2, HAP1, HDAC9, HEBP2, HEXIM2, HMGCS2, HMGN3, HSPB1, HTRA3, ICA1, IMPG2, IRAK3, ISL1, ITGA4, ITGB8, JPH1, KCNJ2, KCNQ5, KNOP1, LPAR3, MALRD1, MAMDC2, MICAL1, MICAL3, MNX1, MTUS1, MYLK3, MYO7B, NAV3, NEBL, NPR3, NREP, PAG1, PATZ1, PBX1, PCDH17, PCDH7, PDE8A, PDE9A, PDGFD, PELP1, PIEZO2, PKDCC, PLCE1, POFUT1, PPARA, PPP1R1B, PRICKLE1, PRKAA1, PROS1, PTBP2, PTPN12, RARB, RBM20, RNF125, RNF150, RPAP1, SEMA3A, SEMA3D, SEMA5A, SERINC5, SESTD1, SFRP4, SH3BP5L, SHISA2, SLC16A13, SLC17A4, SLC38A1, SLC39A8, SLC46A1, SLC5A7, SLC75A1, SMARCA2, SSBP3, ST3GAL3, STARD3NL, STRA6, STX1A, SYT7, TACC1, TANC1, TEAD1, TEC, THSD7A, TLE4, TLN2, TMEM200A, TNFSF15, TRIM2, TRPM6, TSC22D1, TSHZ1, TSPAN12, TTC27, TTPAL, USP43, VAV3, VEGFC, WIPF1, WLS, WNT10B, WNT5B, ZCCHC4, ZFHX4, ZFP41, ZMYND8, ZNF250, ZNF286A, ZNF467, ZNF778, ZWINT
Column: NIHMS2132771-supplement-5.xlsx-Met-Low_Human-ENSEMBL; NIHMS2132771-supplement-5.xlsx-Met-Low_Human-SYMBOL

Paper: PMC12831586
